Paper: PMC8133693
Source: Rummagene, which extracts columns of genes from supplementary tables. Genes are given as human symbols even where the study used another organism, and not in the table's order.

Column: v1.xml-Table_2-Protein
Genes (9): DAZL, DDX6, ELAVL2, FIGLA, IRX3, IRX5, LHX8, SOHLH1, SP1
